Paper: PMC12841841
Source: Rummagene, which extracts columns of genes from supplementary tables. Genes are given as human symbols even where the study used another organism, and not in the table's order.

Column: jfb-17-00007.nxml-Table_4-Biochemical_Marker
Genes (8): MMP9 TNFSF11 TNFRSF11A IL6 SPP1 IL17A IL17F TFF2
